Gene lists read by software from the paper's tables and supplementary files (Rummagene). Names were converted to human gene symbols, whatever the organism studied; row order is not kept.

Genes (16): AASS, AK1, APOA1, CTSC, DNAJB6, FXYD5, H1-10, IFITM1, IGFBP7, MAD2L2, MYL9, PPM1B, SEPHS1, TMA16, TUBB2B, ZNF428
Column: fmolb-11-1336336.nxml-TABLE_3-Gene_ID; fmolb-11-1336336.nxml-TABLE_3-Gene_name

Paper: PMC10877728
